Source: Rummagene, which extracts columns of genes from supplementary tables. Genes are given as human symbols even where the study used another organism, and not in the table's order.

Genes (10): FXN, GARS1, HTT, MECP2, NEFL, PMP22, SCN1A, SOD1, SPAST, TSC2
Column: SCI-2026-1130043-s001.docx-1-Gene

Paper: PMC13685662
